Paper: PMC9812247
Source: Rummagene, which extracts columns of genes from supplementary tables. Genes are given as human symbols even where the study used another organism, and not in the table's order.

Column: HBM-43-5266-s002.docx-0-RERE
Caption: between meta‐analytic data and measured fMRI maps was performed qualitatively (Figures 1a, b and **S1**)  FIGURE S1 Meta‐analytical functional magnetic resonance imaging data (z‐score) obtained from the Neurosynth database is visualized in MNI space (activation maps are thresholded above 0 for visualization purposes only; Yarkoni et al., 2011). (a) The uniformity test map related to the term “fearful faces” matched with single‐site fMRI data measured during recognition of negative faces. (b) The uniformity test map related to the term “rewards” matched with single‐site fMRI data measured during the acceptance of monetary rewards. FIGURE S2: Gene expression differences in cortical, subcortical, and cerebellar structures for emotion and reward processing. (a) The scatter plots depict voxel‐wise correlations (subcortex: 10,863 voxels, cortex: 129,817 voxels, cerebellum: 24,415 voxels) between whole‐brain transcriptome maps and single‐site imaging data for emotional face recognition (RNF215) and reward processing (ASS1). (b) Histograms show distributions of correlation coefficients of 18,179 genes for region‐wise analyses using the Brainnetome atlas for emotional face recognition and reward processing. Markedly differing expression levels justified separate analyses for each brain structure. FIGURE S3: Rank–rank hypergeometric overlap (RRHO) visual representation of single‐site imaging data for reward versus emotion processing. Genes with low agreement of correlation coefficients between both lists (either positive or negative) show lower statistical significance in the bottom left and top right corner. Region‐wise RRHO comparing ranked lists including 18,179 genes indicated low congruence between both paradigms in (a) subcortical (rhoRRHO = −0.267, p < .001) and (b) cortical structures (rhoRRHO = 0.063, p < .001). FIGURE S4: Comparison of single‐site imaging data applying two different parcellation schemes. (a) Visualization of cortical and subcortical regions of interest according to automated anatomical labeling (left) and the Brainnetome atlas (right; transversal plane in MNI standard space; z = 8). (b) Region‐wise Rank–rank hypergeometric overlap (RRHO) comparing ranked lists including 18,179 genes indicated high agreement between both atlases for emotional face recognition in the subcortex (rhoRRHO = 0.710, p < .001) and cortex (rhoRRHO = 0.830, p < .001). Genes with congruent correlation coefficients (either positive or negative) showed higher statistical significance in the bottom left and top right corner. (c) Likewise, RRHO of both parcellation methods was performed for reward processing in subcortical (rhoRRHO = 0.746, p < .001) and cortical regions (rhoRRHO = 0.914, p < .001). FIGURE S5: Voxel‐wise versus region‐wise correlation analyses of single‐site imaging data during emotion processing. (a) Agreement between compiled lists including 18,179 genes was compared by means of rank–rank hypergeometric overlap (RRHO), which indicated a fairl [...]
Genes (10): DENND1B GPD2 NEGR1 NR4A2 RSRC1 SLC45A1 TCAIM TOPAZ1 VRK2 ZNF445

Column: HBM-43-5266-s002.docx-0-MLF1
Genes (9): DCAF4L1 FAXC FBXL4 MEF2C PUM3 SLC30A9 TENM2 TMEM106B VWDE

Column: HBM-43-5266-s002.docx-0-ASTN2
Genes (10): CCDC122 DENND1A ELP4 ENOX1 LACC1 LHX2 OLFM4 PAX6 SORCS3 SOX5

Column: HBM-43-5266-s002.docx-0-LRFN5
Genes (12): BAG5 COA8 CPPED1 DHX38 DLST ESR2 PMFBP1 PROX2 RBFOX1 RPS6KL1 SHISA9 SYNE2

Column: HBM-43-5266-s002.docx-0-CRYBA1
Genes (8): CCDC68 CHADL DCC L3MBTL2 MYO18A NUFIP2 RAB27B TCF4

Column: HBM-43-5266.nxml--Cortex
Caption: the reward system, whereby the 15 highest positive correlating genes are listed in Table **2**  Ranking of Spearman's correlation coefficients for genes with expression patterns showing highest positive associations with single‐site imaging data (reward processing)Gene nameDUSP3PIK3CDCA10HDAC9LASS6CCNYL1GRB14OLFMSHC1NT5DC2ASS1GOLPH3LMYBPC2MPOSPRN
Genes (9): CD274 ELAC1 HELLS PMCH PPDPFL RBBP8 SALL4 SFRP5 TRIM42

Column: HBM-43-5266.nxml--Unnamed_3
Genes (10): ARF4 GET1 IMPACT MAPDA NEK1 OSTM1 PCBD2 RCBTB2 TRIM34 VMO1

Column: HBM-43-5266.nxml--Unnamed_7
Genes (5): ASS1 CCNYL1 GOLPH3L MPO MYBPC2
